Source: Rummagene, which extracts columns of genes from supplementary tables. Genes are given as human symbols even where the study used another organism, and not in the table's order.

Genes (468): TMEM109, FANCA, SRSF3, SMC1A, RPL10, BARD1, TOPBP1, TUBG1, EVL, HMGXB4, SRSF2, VMA21, KIF22, PPM1G, RPS27, CENPA, AQP3, IFI16, CEP78, HLA-DMB, CIT, TMEM107, LSM3, RAN, MYBL2, TEDC1, FCGR2A, GINS2, CENPX, BTG3, SMC3, ARHGAP11A, PAFAH1B3, TUBA1B, GPD1, NAA38, ERI2, VASP, MCM7, LMNB2, DNAJC1, NUCB2, NFIC, MCM6, ID3, MCM5, NUP50, MZT2A, LSM2, ESCO2, CXCL16, COMMD4, WDR76, CDCA3, ID2, LITAF, RB1, SUGP2, SPAG5, PLK1, UBE2S, MSR1, LST1, CDKN3, CDKN2C, UBE2T, PAXX, MCM3, RALY, PIN1, KPNB1, DDX21, POGLUT3, ITGB3BP, HMMR, HMGB2, NDC80, TFDP1, MXD3, CEP350, SNRNP25, CIP2A, TAGLN2, TCF19, SNRPB, CENPU, NASP, RACGAP1, DLGAP5, STMN1, CBX5, CCDC14, CBFB, LRR1, POC1A, CFD, TUBB, MCM4, PAQR4, PHF19, ECT2, HSP90AB1, CCNF, CRAT, LMF2, CKAP2, VDAC3, ZWINT, TXNIP, NAMPT, CCL18, MT2A, PCLAF, TMPO, RAB32, ZWILCH, SLC20A1, MYL12A, ANKRD36C, CCNA2, H4C3, BUB1B, FTH1, GUSB, IGSF6, FANCI, MAP3K20, DDB2, HNRNPA3, LSM4, SET, SPDL1, SLC43A3, BCL2L12, HADH, CKS2, NSD2, CEP295, NEMP1, NUCKS1, NONO, SMC2, CD37, LPL, CHEK1, KIF11, PRR11, IFI27L1, SERPING1, YWHAQ, NCAPG, HMGB3, SRSF10, MARCO, RPL34, CDT1, FUS, ARL6IP1, RPA1, PARPBP, LRRC45, EXOSC8, EMC9, RAD21, TMC6, AURKA, EVI2B, P4HB, C5AR1, MPC2, CENPN, CD9, CDK5RAP2, EZR, LIG1, GSN, HNRNPA2B1, CENPK, H2AZ1, SUPT16H, SUMO3, HMGA1, RPA2, ADAM17, BCL7C, EZH2, CALM3, ITGAX, TUBA1C, RBBP7, MPHOSPH9, PGP, SLFN13, ANAPC11, CLSPN, DEPDC1, SKA2, CSE1L, NAP1L4, SAC3D1, SLBP, KNL1, RASSF1, CDK4, FBXO5, CEP152, SLC1A4, CYBB, H1-10, SUZ12, VKORC1, ORC6, PSMC3, CDKN2D, LAIR1, JADE1, CENPM, EEF1A1, NCAPD2, FAM111B, SLC2A4RG, SCIMP, KIF2C, NUF2, ALDH1A1, ASF1B, SLC38A2, MIS18BP1, SNRPD1, GMNN, MBP, ASRGL1, TYMP, PMM1, TUBB4B, CCP110, SMCHD1, CKAP5, PLP2, IMPA2, MBD4, PNPLA6, GMPS, MAD2L1, TPI1, TYROBP, GAPDH, H2AZ2, DDX5, CEP192, DBI, DTL, PRPS2, TK1, CCNE2, FAM111A, BRI3BP, GTSE1, BAZ1B, CHAF1A, HP1BP3, SYNGR2, MND1, ZNF714, SPC25, RFC4, DOK2, HMGN2, ATAD5, TACC3, SPC24, TOP2A, MKI67, RRM1, PCOLCE2, MZT2B, FADS1, PRKDC, FEN1, ASPM, HNRNPH1, NUDT1, SHCBP1, PRIM1, C12orf57, HPRT1, EAF2, USP1, GLRX, RAD51C, NRGN, TMEM273, RANBP1, LTA4H, TUBB6, AP2S1, DDX39A, TIMELESS, DAB2, HMGN1, C21orf58, CNTLN, BCL2A1, CCNB2, SLC25A5, NUP210, CDC25B, CALM2, H2AX, CCDC18, TPR, RNF149, CD99, HERC5, ENO1, ANLN, MCEMP1, NCAPD3, INHBA, CACYBP, DNMT1, IDH2, PDS5B, TNFAIP2, CARD16, RBMX, KIF20B, MTHFD2, MELK, LRRCC1, GPSM2, POLE3, CENPW, MZT1, KNSTRN, IFT25, LAMTOR1, ZDHHC12, NUP62, SAE1, SIVA1, CENPC, SGO1, FANCD2, EGR2, MRC1, POLD3, PPP1CC, CDCA8, BLOC1S1, SMC4, TTF2, GEN1, HINT1, SLC11A1, DEK, DTYMK, CELF1, RPL5, CDCA5, LMNB1, RETN, BRCA1, RCCD1, SLC43A2, DNAJC9, CKS1B, ACYP1, HJURP, HACD3, MCM2, KIF15, LDHA, DHFR, RRM2, PTMA, NSD3, TMEM106C, PKMYT1, AURKB, NFATC2IP, SNRPG, E2F2, CDK1, SAT1, BRCA2, MRPL51, JAML, PCNA, WARS1, NACA, E2F1, RBBP8, ITGB1BP1, RDX, PYCARD, CDCA4, RAD51AP1, HCST, NRM, HELLS, CENPF, BRIP1, SORL1, SUMO2, LBR, BIRC5, CKAP2L, MAZ, IL7R, GGH, PPIA, DUT, DCK, TMEM160, TBXAS1, HNRNPAB, PSIP1, LRRFIP1, CENPE, UBE2C, RFC1, PTTG1, SEPTIN7, ANP32E, HNRNPD, VPS29, DYNC2I2, HYI, UHRF1, RHEB, ANP32B, ICMT, TTK, RPA3, TYMS, RPL13, RPL24, TPX2, MGST1, NCAPH2, WEE1, NOP56, SH3BGRL3, CARHSP1, SGO2, TRIM28, GLA, HIRIP3, BUB3, NCAPG2, ST13, DCTN3, RNASEH2C, ATL3, CEP55, CCDC34, CCNB1, FOXM1, HNRNPF, MMS22L, GPRIN3, RPS6KA1, ATAD2, POLQ, KPNA2, LSM5, HMGB1
Column: JEM_20210615_TableS23.xlsx-Table_S23-Table_S23_Marker_genes_that_define_the_human_AM_4_subpopulation_when_compared_with_the_rest_of_the_cells_in_the_dataset
Caption: the same markers (Top2a and Mki67) as AM_4 in mice (Fig. 5 b and **Table S23**)  shows marker genes that define the human_AM_4 subpopulation when compared with the rest of the cells in the dataset  Click here for additional data file

Genes (189): CD274, ABCG1, DUSP1, HCK, CD55, CLIC4, NFE2L2, RAB11FIP1, AQP9, SAMSN1, TSC22D3, CLEC4E, PNRC1, CCRL2, CSF1, PLAUR, HLA-A, PPARG, PDE4B, NFAT5, TXNIP, FPR2, NAMPT, RNF144B, PIK3AP1, ARHGEF28, RHOQ, TMEM273, SLC1A3, SQSTM1, BAZ1A, NINJ1, IFNGR2, FPR1, ABHD5, ABL2, COXFA4L3, CD82, BID, SOD2, ETS2, MT2A, TSEN2, MARCKS, PLEK, IL18, MANF, LAIR1, IL1A, BCL2A1, GPATCH11, GBP4, SAT1, S1PR4, VMP1, S100A8, UBASH3B, IL1RN, MCTP1, NFKB2, C3AR1, PPP1R15A, NFKBIZ, CCL20, NFKB1, AQP3, SEMA4D, STAT3, ACSL1, SEMA3C, CXCL3, B4GALT5, TNIP1, OSBPL11, TAP1, STX11, LACTB, CPM, GK, CXCL5, P2RX4, MTF1, PLK3, REL, CXCL8, KYNU, PSD3, INHBA, IER3, EHD1, DSE, MACC1, SRGN, ADAM17, CCL23, CD14, NBN, KMO, PRAM1, NCF1, CCL4, MAFB, CD40, TNFAIP6, ICAM1, TENT5A, NUMB, PDE4DIP, MYO1G, CFLAR, TYMP, ITGB8, DMXL2, NQO2, MBP, DRAM1, CCL4L2, ITPR2, PCNX1, RNF19B, BTG2, IL1B, SLAMF8, ADGRE1, TNFAIP2, ROCK2, FABP4, CYLD, JUNB, RASGEF1B, DDX21, NFKBIE, STOM, SDC4, TKT, ZEB2, SLC2A6, NFIA, B4GALT1, RNF19A, DNAJA1, ATP6V1H, STMN1, UGCG, TNIP3, CCL3, ATP2B1, PIM3, DENND11, CCL18, SLC11A2, PDLIM5, NFKBIA, PVR, MAFF, IGSF6, CKLF, WSB1, PTPN2, MS4A6A, CD83, GRAMD1A, RNF149, PDK4, MAP2K3, SGK1, IL7R, TUBA1C, PSTPIP2, PTPRJ, MME, RELB, TNFAIP3, GBP3, CD52, HNRNPC, SNX10, LYN, EHBP1L1, SLA, GBP1, CD44, OPTN, LIMK2, MTHFD2, S100A9, ARHGAP10, RUFY3, IL6ST
Column: JEM_20210615_TableS27.xlsx-Table_S27-Table_S27_Marker_genes_that_define_the_human_AM_IM1_subpopulation_when_compared_with_the_rest_of_the_cells_in_the_dataset
Caption: related to mouse IM_1, but that in comparison show higher expression of chemokine ligands (**Table S27**)  shows marker genes that define the human_AM_IM1 subpopulation when compared with the rest of the cells in the dataset  Click here for additional data file

Genes (451): CCDC88A, BDP1, PHIP, LSM6, MT-CO3, KIAA0930, ZNF207, MYO9B, BID, LTA4H, POLR2K, FAM133B, COLGALT1, CD81, DMXL2, NOL7, MNDA, SUGP2, RTRAF, MACC1, RBM39, RPS7, TXN, SMAD2, CNIH4, CALM1, RPL30, TMEM63A, IFI30, SF1, SLIRP, SMG1, CTSD, CPVL, SSBP1, HINT1, BRI3, SECTM1, ANXA1, GGA1, SEC61B, ADGRE5, RPL10A, SLC12A9, PARP12, RPS15A, RPS8, PARP10, MGAT1, RPL29, SPCS1, DYNLL1, ATXN1, LGALS3, SEC61A1, WSB1, AAK1, NPM1, MYL12B, RPL5, MRPS15, ANKRD11, GSTP1, CD63, LENG8, GAK, FAM174C, VIM, TAGLN, RPS27A, RPS12, ARID1B, S100A9, TRIM25, LAMP1, ARL6IP5, RPL27, CSTB, LPP, TMSB4X, ATP5MF, ADPGK, FMNL1, FRMD4A, EHBP1L1, MT-ND4L, S100A8, AP5B1, RPS13, C1QB, TRIM56, ZEB2, HLA-DQA1, SNRPG, RETN, STAT2, RSRP1, FFAR4, PNKP, SUMO2, BLOC1S2, LAIR1, CFD, RPS6KA1, CAMP, NACA, PSMA7, ARHGAP10, SAP18, PCSK7, RPL34, ADAR, RBM25, NCLN, MDM4, ARAP1, GAPDH, RPS3A, APOC1, HLA-DRA, LRPAP1, TMC6, C8B, ATP5PF, ATP5IF1, DNM2, ITGAM, NICOL1, STX7, COX7A2, TMBIM4, CLEC2B, ATP6V0E1, RPL19, CSTA, TTC14, MS4A4A, SIDT2, SLC43A3, RPL7A, PIM1, XAF1, SLC38A2, SPG7, PPP6R1, FAU, RPS23, CD52, DDX17, PSMB1, SPNS1, ARID1A, S100A11, AIF1, DBI, BTF3, PTMA, RHEB, FOLR3, MGST3, RPL10, ATP5PO, NMB, TPT1, FUS, ZFP36L2, PLD3, GPCPD1, NDUFA12, ITGA5, RPS18, NDUFB5, TXNRD2, TANC2, FABP5, XIAP, PARK7, SELPLG, MT-CYB, JPT1, B2M, BRD10, NDUFB4, ADCY3, SH3BGRL, SRRM2, SIGLEC1, H2AZ1, SRI, RPL6, ANKRD13D, PLEKHO2, BLVRA, COX5A, PRPF38B, PABPN1, MED15, ITM2B, MCOLN1, AHNAK, RPS27L, CDK5RAP3, HLA-DRB5, MT-ATP6, SMAD7, CALM2, JUND, RPL32, GRINA, INHBA, CAT, TNS3, ALDH2, MAN1B1, FN1, GOLGA4, TTC39B, TYMP, PRDX4, GSN, RPS25, KLF6, RPS27, CCL18, LAPTM5, PLEC, RPL14, HLA-A, RPL24, LDHA, CYB5A, ZBTB7A, MYO1F, VMP1, TMEM14C, CLIC1, SLC25A5, CYCS, CKLF, RPL21, TCIRG1, BLOC1S1, S100A10, RPS19, S100A6, KCNK6, NDUFB2, HSPE1, RHBDD2, SNRPD1, NOP10, RPL36AL, COX7C, PRELID1, EEF1B2, CST3, BRD4, N4BP2L2, GLRX, COX7B, CARD16, PSMB3, NSA2, UBL5, UQCRB, RPL35A, NDUFV2, IGSF6, RACK1, HLA-DPA1, EIF1, PLAAT3, RBM5, MPC2, NDUFC2, TCF25, MT-ND5, HLA-DPB1, MT-ND4, LAMTOR5, RAB31, STX16, DENND4B, WARS1, SPN, PDE4A, EFHD2, SOD1, DDHD1, RPL26, PLEKHM2, RNASET2, SNX3, RNF149, TNFAIP2, COXFA4, SDCCAG8, PEBP1, RPL22, C6orf62, CCNL1, RPL41, RAC2, SH3BP2, VDAC2, FAM162A, EVL, RPL11, HMGB1, CTSC, ERV3-1, CES1, RBX1, DECR1, CELF1, PSMA5, CIITA, RASAL2, MRPL40, NDUFB8, TRIM38, RGS12, ARPC3, UQCR10, UBB, TTC7A, RANBP1, LY96, SUB1, SRP14, ATP5MK, PPDPF, TCF7L2, MKNK1, MYL12A, TSPO, GABARAPL2, DAD1, NABP1, TNRC6B, ZNF706, ATP5F1D, MICOS10, COX6C, QSOX1, GRK2, GPATCH2L, LSM3, RPS10, EML4, RRBP1, CFLAR, RPS24, CYTH1, CLCN7, PYCARD, GMFG, NAA20, ECH1, RUNX1, TMEM259, LSP1, MT-ND2, SLC11A1, MCRIP1, ATP5MG, TBCA, MT-ND1, COX5B, RPS3, FCER1G, MPHOSPH8, MT-CO2, MT-ND3, PNISR, CD276, GATAD1, HNRNPH1, DYNLRB1, RNF213, MBD3, ATP5F1C, MRPL51, RPL12, CHCHD2, VPS29, PCMT1, ADAM17, PSMD8, TMA7, RBM47, RPL37, TSEN2, RPS4Y1, TMEM59, ACP5, SNX2, NEDD8, PRDX1, RPL23A, MFSD12, MT-CO1, ZCCHC2, AGO3, STMN1, OGA, MGST2, PLCB2, ATP6V0A1, ATP5MJ, TOM1, LUC7L3, CEBPB, SKP1, ABCC3, GSTO1, PCNX1, RXRA, LYZ, PSMB8, FABP4, RPS6, MT2A, LRRFIP1, SPRED1, ATP6AP1, BLVRB, ADAMTSL4, ATP5MC3, TYROBP, RPL15, ARHGAP30, PNPLA6, GM2A, ATP5PD, DDX60L, ITGAX, GNG5, SERPINB1, ABR, KANSL1, NFATC2IP, UNC93B1, RAC1, RPS14, BAZ2B, CCDC88B, ATG16L2, ATP6V0D1, H3-3A, SCAF11
Column: JEM_20210615_TableS25.xlsx-Table_S25-Table_S25_Marker_genes_that_define_the_human_AM_2_subpopulation_when_compared_with_the_rest_of_the_cells_in_the_dataset
Caption: marker gene Zeb2 and increased oxidative phosphorylation and mitochondrial content (Fig. 5 d and **Table S25**)  shows marker genes that define the human_AM_2 subpopulation when compared with the rest of the cells in the dataset  Click here for additional data file

Genes (304): SAT1, MRPL40, SSB, ADAMTSL4, CALM1, SQSTM1, DDHD1, CPM, FBP1, MYL12A, HNRNPH1, ZFP36L2, PFN1, FABP5, COXFA4, CD52, MNDA, CCDC88B, TMEM63A, HCST, CALM2, MT-ND4, SSBP1, MT-CO2, MT-ND5, MGST1, FOXP1, RBX1, MDM4, CKLF, TUBB, HINT1, NDUFAB1, TAF1D, ATP6V1G1, COA6, CYTH1, TMEM59, GABARAPL2, HLA-DPB1, BTG1, COX6C, MT-CO1, SNRPG, ANXA5, MT-ND1, MT-ATP6, PKN2, ATP5MG, SPCS1, TYROBP, RUNX1, IGSF6, SNX3, OGA, STX7, SEC61B, DYNLL1, DAD1, GGA1, ATP5MK, RPL27, KANSL1, HLA-A, SCD, S100A8, PCMT1, SMG1, NAA20, ATP5F1D, GSTO1, TNRC6B, DDX17, COX7A2, VPS29, CCL18, LUC7L3, PABPN1, ATP5MC3, PEBP1, ERV3-1, SOD2, SNX2, FMNL2, TGM2, TREM1, CCNL1, BRI3, SUGP2, KIAA0930, UBL5, VMP1, APOE, RHEB, ETHE1, REEP5, BID, GLRX, TAGLN, CD163, ARID1B, DMXL2, NEDD8, ADISSP, FAM111A, GATAD1, SDCCAG8, COX7B, CEBPB, SRI, FKBP1A, NABP1, SCP2, BAZ2B, LENG8, SLC11A1, TXN, CCDC88A, CARD16, MYO1F, ARGLU1, ANXA1, DYNLRB1, MCOLN1, HLA-DRB5, C8B, ITM2B, HLA-DQA1, NMB, PSMA7, PARK7, FCER1G, MT-ND4L, PNN, PNISR, CIITA, NDUFA1, COX5B, ADPGK, UQCR10, PHIP, RNASET2, N4BP2L2, BLOC1S1, IFI30, IL3RA, CFLAR, CLIC1, ANKRD11, B2M, NDUFV2, ZNF706, PSMB1, MGST3, ADAM17, TRIM38, CAPG, ANKRD13D, NOP10, ZNF207, MRPS15, PSMD8, SRP14, SH3BGRL, ATP5PF, SCAF11, SIGLEC1, TXNDC17, ARL6IP5, FAM133B, NDUFC2, TANC2, CSTB, FOLR3, MPC2, S100A9, GMFG, ATP5F1C, PRDX1, STX16, UQCRQ, UQCR11, TBCA, RAC2, COLGALT1, NDUFB1, ARPC2, ATP6V1F, RPS4Y1, PRPF38B, NDUFB4, ATG16L2, ADCY3, TSPO, MBD3, RNF213, TYMP, TRIM25, S100A10, GAPDH, UBB, ALDH2, ELOB, GNG5, TRIM56, FAM174C, MICOS10, ARPC3, S100A11, CNIH4, AIF1, MT-ND2, PLD3, EHBP1L1, PSMB3, REL, RNF149, SRRM2, MS4A4A, CHCHD2, C1QB, PLEC, NDUFB2, MT-CYB, NFATC2IP, HLA-DRA, ATP5MC1, MPHOSPH8, C6orf62, ATP6V0A1, RNH1, CD63, TNFAIP2, MYL12B, H3-3A, GCA, CYBA, KCNK6, PDLIM1, GSN, FUS, ATP5IF1, FRMD4A, VIM, RNF7, STXBP2, NKTR, ALAS1, RBM5, BLVRA, SF1, PSMB8, TTC14, DBI, MT2A, PYCARD, KLF6, ATP6V0E1, S100A6, LAMP1, ANTKMT, LGALS3, ATP5MJ, SOD1, ARAP1, POMP, LAMTOR5, CTSD, NDUFB8, RBM25, CES1, XAF1, ATP5PO, CELF1, ATP5MF, PLCB2, SUB1, DNAJA1, DECR1, MYO9B, PCSK7, OSTF1, RBM6, LAIR1, WSB1, PSMA5, S100A4, RSRP1, FMNL1, ATP5PD, ZEB2, SKP1, RAC1, RPS27L, ABCC3, NICOL1, NOL7, SAP18, TMEM273, SLIRP, SLC8A1, SERPINB1, RPS26, HSPE1
Column: JEM_20210615_TableS24.xlsx-Table_S24-Table_S24_Marker_genes_that_define_the_human_AM_1_subpopulation_when_compared_with_the_rest_of_the_cells_in_the_dataset
Caption: by marker genes (CD63, Fcer1g, Lgals3, Ndufa4, Fabp5, and S100a10; Fig. 5 c and **Table S24**)  shows marker genes that define the human_AM_1 subpopulation when compared with the rest of the cells in the dataset  Click here for additional data file

Genes (266): RPL24, AOC3, RPS14, TGFBI, EEF1B2, APLP2, RPLP1, MOB3B, EVL, CLEC4E, RPL35, TKT, IL7R, RNF213, WDR1, MYL6, S100A10, RETN, MCEMP1, DBI, TCIRG1, SLCO2B1, SPRED1, RPL21, RPL6, PFN1, RPL32, CAP1, RPS8, RPL28, CELF1, PDLIM1, MSN, RPLP2, HSP90AA1, RPS18, HLA-DQA1, ANXA11, RPL7A, IL3RA, RPL18A, PABPC1, UBA52, TXNDC17, GSN, NACA, EEF1A1, SIGLEC1, HCK, RPL9, TFRC, RPS24, PFDN5, LMNA, RPL37A, RPS5, RPL35A, ARMH1, HBEGF, PGK1, CYBA, ISG15, EEF1D, RACK1, HLA-DQA2, APOE, LPL, ALAS1, ATP1B3, FN1, CDC37, C1QA, RPL17, EIF3E, RPS9, EGR2, ACTB, RPS27, RBP4, CSTA, CAPG, RPL29, YWHAZ, ITGAX, CYBB, ATP6V0D1, BTG1, LYZ, MT-CO1, JPT1, CXCR4, CFD, SCD, PDK4, CALR, FBP1, TUBB, CALM1, BLVRB, APOC1, AQP3, CTSS, PAG1, ATP5MC3, ANXA2, MYL12B, PNPLA6, RPL37, LRRFIP1, VDAC1, RPS15A, RPS6KA1, FTL, MT-ND4, VASP, MT-ATP6, RPS11, PIM1, PPP1CA, EIF1, RPS15, FAU, LY6E, RBM47, TAGLN2, SELENON, S1PR4, RPS2, COLEC12, CCL18, ADISSP, GAPDH, PIK3AP1, RPL8, TPM3, INHBA, RPL10A, RPS23, EIF4B, SQOR, CAMP, ANXA5, RPL36, RPL26, GLIPR2, DDX60L, TPM4, CD163, CA2, RAC2, RPL23A, PLD3, MYL12A, RPL15, RPL36AL, QSOX1, HSD17B11, EIF3H, COX7A2, CD52, ITGAM, RPS25, RHBDD2, TRPV2, C1QC, FUOM, IFI6, SLC27A3, RPS3A, RPL13, RPS3, IGSF6, RPL7, RGCC, ADGRE5, PKM, ACTG1, RPL10, LCP1, EIF3G, SLC16A3, RPL14, EML4, MT2A, RPS26, MT-CO2, RPS6, NUP214, RPS27A, ARHGEF10L, RPL19, ATP5MC2, ACE, HP, RPL30, CD9, RPS19, TUBB6, RPL23, SPARC, RPL4, UBXN1, TUBA1B, SORT1, HLA-DQB1, CORO1C, ARHGDIA, GBP1, RPS16, RPL39, NUPR1, RAB31, NOP53, NOP10, ARPC2, CKLF, OSCAR, S100A4, CYB5A, HCST, FKBP1A, CCND3, GPD1, MYADM, HSPA8, RPL5, MX1, NPM1, KLF6, GADD45B, CFL1, NSA2, MYO1G, FLNA, SNX2, RPS4X, TSPO, LGALS1, RPS7, RPL11, RPL12, TUBA1A, FABP4, CISH, RPS13, TBC1D10C, THBD, RPL18, STXBP2, RPL3, RPL13A, RPL41, RPL34, RPL22, CLIC4, TGM2, MRC1, RPS20, TMEM273, MT-CYB, ISOC2, MGST1, JUND, S100A9, SLC19A3, RPS12
Column: JEM_20210615_TableS28.xlsx-Table_S28-Table_S28_Marker_genes_that_define_the_human_AI_subpopulation_when_compared_with_the_rest_of_the_cells_in_the_dataset
Caption: mix of gene signatures that in mice are found in both AMs and IMs (**Table S28**)  shows marker genes that define the human_AI subpopulation when compared with the rest of the cells in the dataset  Click here for additional data file

Paper: PMC8302446 (part 2 of 2)
